Paper: PMC8044133 (part 5 of 9)
Gene lists read by software from the paper's tables and supplementary files (Rummagene). Names were converted to human gene symbols, whatever the organism studied; row order is not kept.

Column: 41467_2021_22368_MOESM5_ESM.xlsx-PCT-Unnamed_6
Caption: We used the R package Signac**2**  Supplementary Data 2
Genes (2150): ABAT, ABCA1, ABCA4, ABCB1, ABCC2, ABCC4, ABHD12, ABHD17C, ABHD6, ABI3BP, ABLIM1, ABLIM3, ABO, ABRACL, ABTB2, ACADL, ACBD3, ACBD6, ACKR3, ACLY, ACMSD, ACO1, ACO2, ACOT12, ACOT4, ACOT6, ACOT7, ACOX2, ACP5, ACSBG1, ACSF2, ACSL1, ACSM2A, ACSM2B, ACSM5, ACTL7B, ACTN1, ACY3, ADAM12, ADAM7, ADAM9, ADAMTS13, ADAMTS14, ADAMTS16, ADAMTS17, ADAMTS5, ADAMTS9, ADAP2, ADARB2, ADCY2, ADCY8, ADCY9, ADD1, ADD3, ADGRA3, ADGRG1, ADGRV1, ADI1, ADRA1B, ADRA2C, ADSS1, AFDN, AGAP1, AGBL3, AGMAT, AGPAT3, AGPAT5, AGT, AGXT, AGXT2, AHCY, AHDC1, AHNAK, AIF1L, AJAP1, AK4, AKAP13, AKR1A1, AKR1C3, AKR1E2, AKT2, ALAD, ALDH1A1, ALDH1B1, ALDH4A1, ALDH7A1, ALDH8A1, ALDOB, ALG9, ALK, ALKAL2, ALKBH2, ALMS1, ALPK2, ALPL, ALS2CL, AMN, AMPD3, AMPH, ANAPC1, ANAPC16, ANGPT1, ANK1, ANK3, ANKFN1, ANKRD10, ANKRD11, ANKRD2, ANKRD30A, ANKRD31, ANKRD33, ANKRD46, ANKRD55, ANKRD63, ANKS4B, ANPEP, ANXA6, AOAH, AOC1, AOC3, AOPEP, AOX1, AP1M1, AP1M2, APCDD1L, APLP2, APOC3, APOE, AQP1, AQP3, ARG2, ARHGAP10, ARHGAP17, ARHGAP26, ARHGAP27, ARHGAP29, ARHGAP31, ARHGAP42, ARHGEF10, ARHGEF10L, ARHGEF19, ARHGEF2, ARHGEF28, ARHGEF37, ARHGEF38, ARHGEF39, ARHGEF40, ARHGEF7, ARID1B, ARNT2, ARPIN-AP3S2, ARSG, ARSJ, ASB13, ASB7, ASCL4, ASIP, ASPA, ASPG, ASPNAT, ASS1, ATE1, ATF3, ATF6, ATG2A, ATP11A, ATP13A3, ATP1B1, ATP2A3, ATP2B2, ATP2C1, ATP2C2, ATP5MC2, ATP6V0A1, ATP6V1B2, ATP6V1C1, ATP7B, ATP8B1, ATP8B4, ATXN7, ATXN7L1, AUTS2, AVPR1A, AZGP1, B3GALNT1, B3GAT1, B3GNT2, B4GALNT3, B4GALT1, B4GALT5, BABAM2, BACE2, BACH1, BACH2, BAIAP2L1, BAK1, BAMBI, BARX2, BBOX1, BBS12, BCAS1, BCAS3, BCL2, BCL2A1, BCL2L1, BCL2L11, BCL2L13, BCL3, BCL7A, BCO1, BCOR, BCR, BDKRB2, BEND7, BHMT, BICC1, BICDL1, BID, BIK, BIN1, BLID, BLNK, BLTP2, BMF, BMP2, BMP4, BNC2, BNIP3L, BPHL, BRPF3, BSND, BTBD16, BTBD7, BTBD9, BTG2, BTG3, BUD13, C11orf86, C12orf75, C13orf42, C16orf96, C18orf63, C19orf12, C1GALT1, C1QTNF3, C1orf105, C2CD4D, C2orf72, C2orf81, C4orf36, C5orf15, C6orf132, C9orf57, C9orf85, CA12, CA4, CA5A, CA8, CABCOCO1, CACHD1, CACNA1D, CACNA1E, CACNA1G, CACNA1H, CACNA2D3, CALCB, CALD1, CALM1, CALM2, CALML3, CALML4, CAMK2B, CAMK2G, CAMKMT, CAMTA1, CANX, CAPN2, CAPN3, CAPN5, CAPZA3, CAPZB, CARMIL3, CARS1, CASKIN2, CASZ1, CAV1, CBLN4, CC2D2A, CCDC12, CCDC146, CCDC148, CCDC167, CCDC18, CCDC196, CCDC200, CCDC33, CCDC50, CCDC6, CCDC83, CCDC88C, CCDC93, CCL15, CCL20, CCN1, CCNL1, CCNT1, CCR1, CCR7, CCS, CD109, CD164, CD24, CD72, CD81, CD82, CD83, CD9, CD93, CDC26, CDC42BPA, CDC50B, CDH1, CDH19, CDH2, CDH20, CDH23, CDH6, CDHR3, CDHR5, CDK14, CDK18, CDK19, CDK5RAP2, CDR2, CDRT4, CEACAM1, CEBPA, CELF4, CELSR1, CEMIP2, CENPA, CENPC, CEP135, CEP170B, CERK, CERS4, CES3, CFAP418, CFAP74, CFAP90, CFDP1, CFL1, CFLAR, CGNL1, CGREF1, CHD6, CHD9, CHERP, CHFR, CHIT1, CHMP1A, CHN2, CHRD, CHRM1, CHRM3, CHRNA4, CHRNA9, CHRNE, CHST11, CHST13, CHST3, CIBAR1, CIITA, CIT, CLASP1, CLCN2, CLCNKA, CLDN10, CLDN14, CLDN19, CLDN2, CLDN24, CLDN3, CLEC11A, CLHC1, CLIC4, CLINT1, CLIP2, CLMN, CLPTM1L, CLRN2, CLRN3, CLSTN2, CLYBL, CMC2, CMIP, CMTM4, CMTM8, CNDP1, CNDP2, CNKSR3, CNOT2, CNOT4, CNTD1, CNTLN, COBL, COG5, COL19A1, COL22A1, COL28A1, COL4A4, COLEC11, COPS8, CORO1C, CORO2A, COTL1, COX19, CPEB3, CPM, CPN2, CPNE6, CRABP1, CRADD, CREB3L3, CREB5, CREG1, CRELD2, CRIM1, CRIP2, CRKL, CRMP1, CRTC1, CRTC3, CRYAA, CRYGS, CRYL1, CRYM, CSDC2, CSMD1, CSNK1A1, CSNK1G2, CSRNP1, CSRP1, CSRP2, CTDP1, CTPS1, CTSB, CTSD, CTSL, CTSV, CTTNBP2, CTXND1, CUBN, CUX1, CXADR, CXXC5, CXorf51A, CYB5A, CYFIP2, CYP1B1, CYP27A1, CYP27C1, CYP3A5, CYP4A11, CYP4A22, CYP4B1, CYP4F12, CYP4F3, CYP8B1, CYSLTR2, CYSTM1, CYTH4, D2HGDH, DAB2, DAB2IP, DACT2, DAD1, DAO, DAPK1, DBH, DCP1B, DCUN1D3, DCUN1D4, DDC, DDO, DDR1, DDR2, DDX1, DDX56, DEFA6, DEFB1, DENND1A, DENND2A, DEPDC7, DERA, DERL1, DGAT1, DGAT2, DGCR2, DGKD, DGKE, DGKG, DHDH, DHODH, DHRS4, DHRSX, DHX15, DHX35, DHX57, DIAPH3, DIO1, DIP2C, DIRAS2, DISP1, DIXDC1, DLC1, DLD, DLG5, DLGAP1, DLGAP2, DLK1, DNAH14, DNAH5, DNAH9, DNAJC12, DNAJC5, DNAJC5B, DNM1, DNMBP, DNMT3B, DOCK1, DOCK4, DOCK8, DOK4, DPEP1, DPF3, DPP10, DPP3, DPP4, DPPA2, DPT, DPYS, DPYSL2, DRAM1, DRC11, DRC4, DSCAML1, DTNBP1, DTWD2, DTX4, DUS1L, DUS2, DUSP23, DUSP26, DUSP5, DUSP8, DUSP9, DYM, DYRK3, E2F3, ECHDC2, ECHS1, EDAR, EDEM1, EDN1, EEFSEC, EEIG1, EFEMP1, EFNA5, EFR3A, EGFL7, EGFR, EGLN3, EHD1, EHF, EHHADH, EHMT1, EIF1, EIF4E3, EIPR1, ELAPOR1, ELFN1, ELFN2, ELL2, ELMO1, ELOVL5, ELP3, EMILIN3, EML1, EML2, EMX2, EN1, ENOX1, ENPEP, ENPP1, ENPP2, ENPP3, ENPP6, ENTPD2, ENTPD5, ENTPD6, ENTPD8, EPAS1, EPB41L3, EPB41L4A, EPB41L4B, EPHA2, EPHA4, EPHB1, EPN1, EPN3, EPS15L1, ERBB4, ERCC4, ERCC5, ERGIC1, ERMARD, ERMP1, ERRFI1, ESPL1, ESR1, ESRP1, ESRRB, ESRRG, ETAA1, ETFBKMT, ETS1, EVA1A, EVA1B, EVC, EVI5L, EVPL, EXD3, EXOC2, EXT1, F13A1, FAABTP, FAAH, FABP1, FAH, FAIM2, FAM124A, FAM131C, FAM135B, FAM151A, FAM167A, FAM171A1, FAM177B, FAM20A, FAM20C, FAM234B, FAM241B, FAM50B, FANCC, FARP1, FAT1, FAT4, FBLN5, FBP1, FBP2, FBRSL1, FBXO16, FBXO21, FBXO34, FBXW4, FBXW7, FCAMR, FER1L6, FERMT1, FERMT2, FGD2, FGD5, FGF1, FGF5, FGF8, FGF9, FGFR3, FGGY, FHDC1, FHIT, FHOD3, FIGN, FLNA, FLNC, FMNL2, FMO1, FMO2, FMO4, FN3K, FOLH1, FOS, FOXC1, FOXD2, FOXO1, FOXO3, FOXQ1, FRAS1, FREM2, FRK, FRMD1, FRMD3, FRMD4A, FRMD4B, FRMD5, FRMPD2, FSIP2, FSTL4, FTCD, FTH1, FTO, FUT7, FUT8, FYN, FZD1, FZD7, FZD8, G3BP2, GAB2, GABRG3, GABRR2, GAD1, GADD45G, GAK, GALM, GALNT18, GALNT2, GALNTL6, GARRE1, GAS2L3, GATA2, GATA3, GATA6, GATM, GBE1, GCGR, GCH1, GCLC, GDA, GDF7, GDNF, GFRA2, GGACT, GGH, GGT1, GGTLC2, GHRHR, GIPC2, GIT1, GJB2, GLDC, GLG1, GLI2, GLI3, GLIS1, GLIS3, GLRX, GLS, GLYAT, GLYATL1, GLYATL2, GMDS, GMNC, GNA11, GNA14, GNAS, GNG12, GNG7, GOLGA6L6, GOLGA8J, GOLM1, GOT1, GP5, GPC6, GPER1, GPR107, GPR132, GPR137B, GPR157, GPR160, GPR3, GPR88, GPRC5B, GPT2, GRAMD1B, GRAMD1C, GRAMD4, GRB10, GRB2, GREB1, GRHL2, GRHPR, GRID1, GRID2IP, GRK5, GRK6, GSE1, GSG1, GSS, GTF2F1, GTF2IRD1, GTF3A, GTF3C1, GTSE1, GUCY1B1, HAAO, HABP4, HACL2, HADH, HAO2, HAVCR2, HDAC4, HDAC7, HECW1, HELT, HEMK2, HES1, HHIP, HHLA2, HIF3A, HIPK2, HIVEP3, HK1, HLA-A, HLA-B, HMCN1, HMCN2, HMGA1, HMOX1, HMOX2, HNF1B, HNF4A, HNMT, HOOK2, HOXA3, HOXB9, HOXD9, HPCAL1, HPD, HPGD, HRG, HS1BP3, HS3ST3B1, HS6ST1, HSD11B1, HSPA12A, HSPG2, HUNK, HUS1, IARS1, ICA1, ID2, IDNK, IDO2, IER5, IER5L, IFFO2, IFT88, IGF1R, IGF2BP1, IGF2R, IGFBP3, IGIP, IGLL1, IHO1, IKZF4, IL17RE, IL1R2, IL22RA1, IL23R, IL31RA, IL37, IL6R, IL6ST, ILDR2, INCENP, INF2, INHBA, INHBE, INIP, INO80D, INPP5A, INPP5J, INSIG1, INSR, INTS13, INTS3, IP6K2, IP6K3, IPCEF1, IPO5, IQCE, IQSEC1, IQSEC2, IQSEC3, IRAK2, IRF2BP2, IRF2BPL, IRF8, IRX5, ISG15, ISL1, ISM1, ISYNA1, ITCH, ITGA3, ITGB5, ITPK1, ITPKB, ITPRIP, ITSN1, IVD, IWS1, IYD, JADE1, JADE2, JAML, JARID2, JAZF1, JCAD, JHY, JRK, JUND, KALRN, KAZN, KCNAB2, KCNC4, KCNF1, KCNG2, KCNH6, KCNIP3, KCNJ1, KCNJ10, KCNJ15, KCNJ6, KCNK1, KCNK10, KCNK17, KCNK5, KCNMB4, KCNN3, KCNQ1, KCNU1, KCTD12, KCTD15, KDM4B, KDM4C, KDM8, KIAA0232, KIAA1549, KIAA1614, KIAA1671, KIAA1755, KIAA1958, KIF13B, KIFC3, KIRREL1, KIRREL3, KLF10, KLF12, KLF13, KLF15, KLF6, KLF7, KLHL14, KLHL20, KLHL29, KLHL36, KLHL6, KMO, KNG1, KRT18, KRT37, KRT7, KTN1, KYAT1, L3MBTL4, LANCL2, LAPTM4A, LAPTM4B, LARGE1, LARP1, LARP4B, LASP1, LAT, LATS2, LBP, LBX2, LCE2D, LDLR, LDLRAD3, LEAP2, LEP, LGALS12, LGALS2, LHFPL3, LHPP, LHX4, LIAS, LIFR, LIN52, LINGO2, LIPA, LIPG, LITAF, LLGL2, LMCD1, LMNA, LMO2, LMO7, LMTK2, LMTK3, LMX1B, LNX1, LOXL1, LPIN2, LPP, LRATD1, LRIG1, LRIG2, LRIG3, LRMDA, LRP2, LRP5, LRP8, LRPPRC, LRRC37A3, LRRC42, LRRC43, LRRC7, LRRC8D, LRRFIP1, LRRN2, LRRN4, LSM12, LSM3, LTB4R2, LTBP2, LTBR, LURAP1, LY6E, LY86, LYL1, LYZL1, LZTS1, MACF1, MACROD1, MAD1L1, MAEL, MAF, MAFB, MAGI2, MAL, MAL2, MAML1, MAML2, MAN1C1, MAOB, MAP3K1, MAP3K13, MAP3K14, MAP3K2, MAP3K5, MAP3K7, MAP3K9, MAP4K3, MAP7, MAPK12, MAPK13, MAPK4, MAPK8, MAPKAP1, MAPT, MARCHF8, MARCKS, MARCO, MAST3, MAT2A, MB21D2, MBD3L1, MBD5, MBL2, MBP, MCF2L, MCF2L2, MCUR1, ME1, ME3, MECOM, MED15, MEI4, MEIOB, MEIS1, METTL24, METTL27, METTL6, MFAP3L, MFSD2A, MGAT3, MGLL, MGRN1, MICAL3, MICALL2, MINAR1, MIOX, MIS18BP1, MITF, MKI67, MLEC, MLIP, MLN, MLXIP, MME, MMP11, MMP3, MOB3B, MOCS1, MOV10L1, MPPED2, MPST, MRAS, MRGPRF, MRLN, MROH2B, MRPL14, MRPL15, MRPS23, MRPS5, MRPS6, MSH3, MSI2, MSRA, MSRB3, MSTO1, MTARC2, MTCL2, MTHFD1L, MTHFR, MTMR14, MTMR3, MTNR1A, MTRF1, MTRR, MTSS1, MTURN, MUC20, MYCN, MYH9, MYLK, MYLK4, MYO10, MYO15B, MYO18A, MYO1B, MYO1C, MYO1F, MYO5B, MYO5C, MYO7A, MYO7B, MYOF, MYOM2, MYOM3, MYRFL, MYT1L, MZT1, N4BP1, NAA11, NABP1, NAT8, NAV2, NBPF1, NCEH1, NCKAP5, NCOA7, NCOR1, NCOR2, NDFIP2, NDRG1, NDST1, NDUFAF6, NDUFB4, NEBL, NECAB2, NEDD1, NEDD4L, NEDD9, NEK6, NEO1, NEURL1B, NEURL4, NFASC, NFATC4, NFIB, NFKBIA, NFYC, NGEF, NHERF1, NHERF4, NHLRC4, NHS, NHSL3, NIBAN2, NID1, NID2, NINL, NIPSNAP1, NIT2, NKAIN3, NKAIN4, NKD2, NKX2-2, NLGN1, NLRP6, NME8, NOC2L, NOL11, NOS1AP, NOX4, NPAS2, NPIPB5, NPL, NPR3, NPRL3, NR0B2, NR1H2, NR1H3, NR3C1, NR4A1, NR4A2, NRDE2, NRIP1, NRSN1, NRXN2, NSUN4, NSUN7, NT5E, NTRK2, NUAK1, NUCB1, NUDT13, NUDT16, NUDT2, NUGGC, NXNL2, OARD1, OBSCN, OCA2, ODAD3, ODF1, OGDH, OLA1, OMA1, OPRM1, OR10J5, OR10V1, OR4N4, OR6C68, OR9Q1, OSBPL1A, OSBPL3, OSBPL8, OSTM1, OTOG, OTOGL, OVGP1, OXCT1, OXR1, P3H2, PACC1, PACSIN2, PAG1, PAH, PAK1, PAK6, PALM, PALM2AKAP2, PALM3, PAPLN, PAPPA, PAQR5, PARD3, PARM1, PARP11, PARVB, PATJ, PC, PCDH15, PCK2, PCNX1, PCSK1, PCSK5, PCYT1A, PDE10A, PDE3A, PDE4D, PDE7A, PDE7B, PDE8A, PDGFC, PDIA5, PDIA6, PDLIM2, PDLIM5, PDP2, PDXDC1, PDZD2, PDZK1, PDZK1IP1, PDZRN3, PELI2, PEMT, PEPD, PER2, PEX11A, PEX14, PEX26, PFKFB2, PFKFB3, PFKP, PGAP3, PGAP4, PGAP6, PHGDH, PHLDA1, PHYHIP, PIBF1, PICALM, PIK3AP1, PIK3CB, PIK3R1, PIM1, PIP4K2A, PIPOX, PITPNM2, PIWIL2, PKD2, PKDCC, PKHD1, PKLR, PKN2, PLA2G12B, PLA2G4F, PLA2G6, PLA2R1, PLAGL1, PLAGL2, PLCB1, PLCB2, PLCG2, PLCL2, PLD1, PLEC, PLEKHA6, PLEKHA7, PLEKHF2, PLEKHG3, PLEKHG5, PLEKHG6, PLEKHG7, PLEKHH1, PLEKHH2, PLEKHM3, PLG, PLIN2, PLLP, PLPP3, PLPP4, PLSCR2, PLSCR4, PLXDC1, PLXNA2, PLXNA4, PLXNC1, PMEPA1, PMM2, PNPLA1, PNPLA3, PNRC1, PODXL, POFUT2, POFUT3, POLD3, POLE2, POLN, POLR1A, POLR2E, POLR3H, POM121L12, POR, POT1, POU2AF1, POU3F1, POU3F3, PPA1, PPARA, PPARD, PPARGC1A, PPARGC1B, PPFIBP2, PPIL2, PPP1R13B, PPP1R14C, PPP1R16B, PPP1R1A, PPP1R21, PPP1R26, PPP1R37, PPP1R9B, PPP2R2D, PPP3CA, PRAP1, PRDM14, PRDM16, PRDM7, PRDM9, PRELID2, PRIMA1, PRKAG2, PRKCA, PRKCE, PRKCQ, PRKCZ, PRKN, PRLR, PRNP, PRODH2, PROM2, PROSER2, PROX1, PROZ, PRPF18, PRPSAP2, PRR20A, PRR36, PRR5, PRRC2B, PRRC2C, PRSS12, PRSS23, PRUNE2, PSAT1, PSMD11, PSMG2, PSPH, PTGER3, PTGR1, PTH2R, PTK2, PTK2B, PTPN1, PTPRC, PTPRD, PTPRG, PTPRJ, PTPRK, PTPRM, PTPRN2, PTTG1, PUDP, PUM3, PWWP2B, PXDC1, PXYLP1, QPRT, QRSL1, R3HDM2, RAB11A, RAB11FIP2, RAB11FIP3, RAB20, RAB28, RAB39A, RAB3IL1, RAB5C, RAB7A, RABGAP1L, RABIF, RACGAP1, RAD51B, RAI1, RAI14, RALA, RALB, RALGPS1, RALYL, RANBP10, RANBP3L, RANGAP1, RAP1GAP, RAP1GAP2, RAP2A, RAPGEF1, RAPSN, RARB, RASGEF1B, RASGRF1, RASSF8, RBFOX1, RBM33, RBM47, RC3H1, RCAN1, RCAN2, RCOR1, RCOR2, REEP1, REEP3, REN, RERG, RETREG1, REXO1, RGL1, RGL4, RGN, RGPD5, RGS12, RGS14, RGS7BP, RHEX, RHOBTB1, RHOBTB3, RHOV, RHPN2, RIN2, RIOK3, RIPK2, RIPK4, RIPOR3, RMI2, RND3, RNF121, RNF150, RNF152, RNF186, RNF19A, RNF212, RNF212B, RNF216, RNF24, RNF32, RNF38, RNF4, RNF43, RNF7, ROPN1L, RP1, RPLP1, RPN1, RPS6KA1, RPS6KC1, RPTOR, RPUSD4, RRAGC, RRAGD, RREB1, RRP1, RRP7A, RTKN, RTKN2, RTN4RL1, RTP5, RTTN, RUSF1, RUVBL1, RXFP4, RYR2, RYR3, S100A11, S100A2, S100A4, S100A5, S1PR3, SACK1B, SACK1D, SACK1G, SAFB2, SALL1, SALL3, SAMD4A, SAP30BP, SARDH, SASH1, SATB2, SAXO6, SCAMP2, SCARB1, SCHIP1, SCIN, SCN8A, SCN9A, SCUBE1, SDC1, SDK1, SEC13, SEC14L1, SEC16A, SEC16B, SEC61B, SECTM1, SEMA3D, SEMA4A, SEMA4B, SEMA4C, SEMA4D, SEMA4G, SEMA5A, SEMA6A, SEMA6D, SEPTIN9, SERBP1, SERGEF, SERPINA1, SERPINA3, SERPINA6, SERPINE2, SERPINF2, SERTAD4, SESN2, SETBP1, SETD3, SETD7, SEZ6, SFMBT2, SFPQ, SFRP1, SFRP4, SFXN4, SFXN5, SGCD, SGK1, SGPP2, SGSM1, SH2D3A, SH2D6, SH3BGRL2, SH3BP2, SH3BP4, SH3BP5, SH3BP5L, SH3GL1, SH3PXD2A, SH3PXD2B, SH3RF1, SH3RF3, SH3TC2, SH3YL1, SHANK2, SHANK3, SHH, SHISA3, SHISA6, SHMT1, SHROOM3, SI, SIAH3, SIGIRR, SIL1, SIM1, SIM2, SIMC1, SIRPA, SIX4, SKI, SLC10A2, SLC12A3, SLC12A6, SLC12A7, SLC13A1, SLC13A2, SLC13A3, SLC16A12, SLC16A4, SLC16A5, SLC16A7, SLC16A9, SLC17A3, SLC17A5, SLC19A1, SLC1A1, SLC22A11, SLC22A12, SLC22A23, SLC22A4, SLC22A5, SLC22A6, SLC22A8, SLC23A1, SLC24A5, SLC25A18, SLC25A37, SLC25A4, SLC25A42, SLC25A47, SLC25A48, SLC25A52, SLC27A2, SLC28A1, SLC28A3, SLC29A1, SLC29A2, SLC2A1, SLC2A2, SLC2A9, SLC30A1, SLC30A2, SLC34A1, SLC35D4, SLC35E3, SLC35F4, SLC35G4, SLC36A1, SLC36A2, SLC37A1, SLC38A1, SLC39A11, SLC39A5, SLC41A1, SLC43A1, SLC43A2, SLC45A1, SLC45A4, SLC46A1, SLC47A1, SLC47A2, SLC4A4, SLC4A7, SLC5A12, SLC5A9, SLC60A1, SLC66A2, SLC6A13, SLC6A18, SLC6A19, SLC6A6, SLC7A1, SLC7A5, SLC7A7, SLC7A8, SLC7A9, SLC9A3, SLC9A4, SLCO2B1, SLCO4C1, SLITRK1, SMAD3, SMAD5, SMAD7, SMARCD3, SMIM2, SMIM30, SMO, SMUG1, SNAP29, SNAPC3, SNCA, SND1, SNTB1, SNTG1, SNTG2, SNX29, SNX30, SNX5, SNX9, SOAT2, SOBP, SOCS3, SOCS6, SORCS1, SORCS2, SORD, SORL1, SOWAHC, SP3, SPAAR, SPAG9, SPARC, SPATA13, SPATA31E1, SPATA33, SPATS1, SPC24, SPCS3, SPECC1, SPG7, SPIDR, SPMIP2, SPMIP3, SPNS2, SPNS3, SPON1, SPOPL, SPRY1, SPRY2, SPSB1, SPTB, SPTBN1, SPTLC1, SPTLC2, SQOR, SRP54, SRSF4, SSBP4, SSH2, SSR3, SSTR2, SSU72, SSX2IP, ST14, ST20-MTHFS, ST3GAL1, ST6GAL1, ST6GALNAC2, ST7, STARD4, STAT5B, STAU1, STBD1, STC2, STEAP1, STIMATE, STK10, STK38, STK39, STMN4, STON2, STRIP1, STXBP6, SUB1, SUCLG1, SUGCT, SUGP2, SULT1E1, SUPT6H, SUSD2, SUSD4, SVIL, SWAP70, SYF2, SYN3, SYNDIG1, SYNE1, SYNE3, SYNGR3, SYNPO, SYS1, SYT11, SYT13, SYT6, SYT7, SYTL2, SYTL3, TACSTD2, TAF4, TBC1D1, TBC1D14, TBC1D19, TBC1D22A, TBC1D24, TBC1D9, TBCD, TBL1XR1, TBX15, TBX2, TC2N, TCF12, TCF20, TCF7L1, TCIM, TCP11L1, TDRD15, TEAD2, TECR, TENM2, TENM4, TENT5B, TENT5C, TET2, TEX2, TEX44, TEX55, TFAP2A, TFAP2B, TFCP2L1, TFEB, TFEC, TGFA, TGFBI, TGFBR3, THAP4, THBS3, THNSL2, THRAP3, THRB, THSD4, TIGD2, TIMP3, TJP2, TK2, TLCD4-RWDD3, TLE1, TLE3, TLE5, TLL2, TLN2, TM6SF2, TMC1, TMCC3, TMEM100, TMEM106A, TMEM106B, TMEM120B, TMEM121, TMEM132E, TMEM161A, TMEM17, TMEM170B, TMEM174, TMEM177, TMEM179, TMEM18, TMEM184A, TMEM192, TMEM200A, TMEM213, TMEM25, TMEM252, TMEM26, TMEM37, TMEM43, TMEM61, TMEM63C, TMEM72, TMEM97, TMIGD1, TMPO, TMPRSS4, TMT1B, TMTC4, TNFAIP2, TNFAIP8, TNFRSF10A, TNFRSF21, TNFSF4, TNIK, TNIP1, TNRC6A, TNS1, TNS3, TNS4, TOMM20, TOP3B, TOPAZ1, TPCN1, TPCN2, TPD52, TPPP2, TPRG1, TPRKB, TRABD2B, TRAM1L1, TRAP1, TRAPPC12, TRAPPC8, TRAPPC9, TREH, TRIM10, TRIM15, TRIM2, TRIM35, TRIM38, TRIM6-TRIM34, TRIM63, TRIM71, TRIML1, TRIO, TRIOBP, TRMT61A, TRMT9B, TRMU, TRNP1, TRPA1, TRPC4AP, TRPC7, TRPM3, TRPS1, TRPV4, TSC22D4, TSEN15, TSFM, TSHZ1, TSKU, TSN, TSPAN14, TSPAN15, TSPAN18, TSPAN2, TSPAN9, TTBK1, TTC28, TTC32, TTC39B, TTC7A, TTC7B, TTI1, TTLL10, TTLL11, TTLL6, TUB, TUBA4B, TUBB2B, TUBGCP3, TULP4, TXN2, TXNDC11, TXNDC8, TXNL4B, TYMS, TYRP1, UBE2E2, UCK2, UCN3, UGT1A1, UGT1A3, UGT1A6, UGT1A8, UGT1A9, UGT2A3, UGT2B7, UGT3A1, UGT8, UMOD, UNC5D, UNC93B1, UPB1, UQCC1, UQCRHL, URGCP, USH1C, USH2A, USP10, USP25, USP3, USP31, USP39, USP9X, UST, UTP4, UTRN, UVSSA, UXS1, VAC14, VAMP5, VCAM1, VCPKMT, VDAC1, VDR, VGF, VIPR2, VPS13D, VPS37B, VPS37D, VSIR, VSTM4, VSTM5, VWA5B1, WDFY2, WDFY3, WDHD1, WDPCP, WDR1, WDR31, WDR5, WDR59, WDR72, WDR81, WDR90, WFDC1, WIF1, WIPF1, WNK4, WNT3, WNT5B, WNT9B, WSCD1, WWC2, WWOX, WWP2, WWTR1, XCL1, XIAP, XKR5, XPNPEP1, XPNPEP2, XPO7, YES1, YJU2, YPEL1, ZBTB10, ZBTB18, ZBTB20, ZBTB4, ZBTB43, ZBTB7C, ZC3H12C, ZC3H12D, ZC3H7B, ZCCHC14, ZCCHC24, ZDHHC1, ZDHHC14, ZDHHC19, ZDHHC7, ZEB2, ZFAND3, ZFAT, ZFHX3, ZFPM1, ZHX2, ZKSCAN1, ZMAT4, ZMIZ1, ZMYND8, ZNF184, ZNF207, ZNF33B, ZNF354A, ZNF423, ZNF438, ZNF462, ZNF486, ZNF496, ZNF516, ZNF521, ZNF536, ZNF608, ZNF618, ZNF621, ZNF667, ZNF689, ZNF699, ZNF703, ZNF737, ZNF816, ZNF816-ZNF321P, ZNF821, ZNRF3, ZP2, ZSWIM4, ZSWIM6, ZYG11A

Column: 41467_2021_22368_MOESM5_ESM.xlsx-PST-Unnamed_6
Caption: We used the R package Signac**2**  Supplementary Data 2
Genes (1680): A4GALT, ABCB1, ABCC2, ABCC3, ABCC4, ABCC6, ABHD17C, ABHD2, ABHD6, ABLIM3, ACBD3, ACBD6, ACE, ACKR3, ACLY, ACMSD, ACO1, ACO2, ACOT11, ACOT4, ACOT6, ACOT7, ACOX3, ACSF2, ACSL1, ACSM2A, ACTG1, ACTL7B, ACTR6, ACY1, ACY3, ADAMTS13, ADAMTS14, ADAMTS17, ADAMTS5, ADARB2, ADCY5, ADCY8, ADCY9, ADD3, ADGRA3, ADGRB2, ADGRV1, ADIPOQ, ADORA2A, AFDN, AGAP1, AGAP3, AGBL3, AGMAT, AGT, AGTR1, AGXT, AHCY, AHDC1, AHNAK, AIF1L, AK2, AK4, AKAP1, AKR1A1, AKR1C3, AKR7A3, AKT2, AKT3, ALDH1B1, ALDH2, ALDH3A2, ALDH3B1, ALDH8A1, ALDOB, ALKAL2, ALKBH2, ALMS1, ALOX5AP, ALPI, ALPK2, ALPL, AMBRA1, AMDHD2, AMN, AMPD3, ANAPC1, ANAPC16, ANGPTL4, ANK1, ANKFN1, ANKRD10, ANKRD11, ANKRD17, ANKRD30A, ANKRD31, ANKRD33, ANKRD40, ANKRD55, ANKRD63, ANKS1A, ANKS3, ANKS4B, ANO1, ANPEP, ANTXR2, ANXA3, AOC3, AOPEP, AOX1, AP1M2, APCDD1L, APLN, APOA1, APOBEC3A, AQP1, AR, ARHGAP26, ARHGAP27, ARHGAP42, ARHGEF10, ARHGEF10L, ARHGEF16, ARHGEF19, ARHGEF28, ARHGEF38, ARID1B, ARL11, ARL4D, ARL6IP5, ARNT2, ARPIN-AP3S2, ARPP21, ARSA, ARSF, ARSJ, ASAP2, ASB13, ASB7, ASCL4, ASIC1, ASPG, ASPNAT, ASPSCR1, ATE1, ATG2A, ATP11A, ATP13A3, ATP2A2, ATP2B4, ATP2C2, ATP5MC2, ATP6V0A1, ATP6V1B2, ATP6V1C1, ATP7B, ATP8B1, ATP8B4, ATXN7L1, AZGP1, B3GALNT1, B3GNT2, B3GNT3, B4GALT1, BACE2, BACH2, BAHCC1, BAIAP2L1, BAK1, BAMBI, BBOX1, BCAS1, BCL11A, BCL11B, BCL2L13, BCL3, BCO1, BCOR, BCR, BDH1, BDKRB2, BEGAIN, BHMT, BICC1, BICDL1, BID, BIK, BIN1, BLNK, BLTP2, BMP1, BMP6, BNIP3L, BOK, BPHL, BPI, BRD9, BSND, C10orf67, C11orf86, C11orf97, C12orf75, C13orf42, C16orf96, C19orf12, C1QTNF3, C1orf105, C2CD4D, C4orf36, C9orf50, C9orf85, CA12, CA8, CABIN1, CABP2, CACNA1D, CACNA1G, CACNA2D3, CALM2, CALML3, CAMK2G, CAMKMT, CAMTA1, CAPN15, CAPN2, CAPN3, CAPN5, CAPZA3, CAPZB, CARS1, CASZ1, CAV1, CBLN4, CC2D2A, CCDC102A, CCDC148, CCDC167, CCDC200, CCDC50, CCDC57, CCDC88C, CCDC93, CCL15, CCN1, CCN6, CCNQ, CCR7, CCS, CD109, CD164, CD200, CD24, CD55, CD7, CD81, CD82, CD83, CD9, CD93, CDC42BPA, CDH1, CDH2, CDH20, CDH23, CDH4, CDH6, CDH9, CDHR3, CDHR5, CDK19, CDK5RAP2, CDR2, CDRT4, CECR2, CELF4, CELSR1, CEP135, CEP170B, CERS4, CES3, CFAP126, CFAP161, CFAP46, CFAP74, CFB, CFDP1, CFLAR, CGNL1, CGREF1, CHD9, CHLSN, CHN2, CHRD, CHRM3, CHRNA4, CHRNA9, CHRNE, CHST11, CHST13, CHST3, CIITA, CLCN2, CLCNKA, CLDN10, CLDN2, CLDN24, CLEC11A, CLIC4, CLINT1, CLIP2, CLMN, CLPTM1L, CLRN3, CLU, CMC2, CMIP, CMTM4, CMTM8, CNDP1, CNDP2, CNOT2, CNTD1, CNTN5, COL18A1, COL19A1, COL22A1, COL28A1, COL9A3, COLEC11, COQ8A, CORO1C, CORO2A, COTL1, COX19, CPN2, CPNE4, CPNE5, CREB5, CRELD2, CRIP2, CRIP3, CRMP1, CROCC, CRTC3, CRYL1, CRYM, CSDC2, CSF1, CSNK1A1, CSNK1D, CSNK1G2, CSTF3, CTBP2, CTDP1, CTPS1, CTSD, CTSL, CTSV, CTTNBP2, CTXND1, CUBN, CUX1, CXXC5, CXorf51A, CYLD, CYP17A1, CYP1B1, CYP27A1, CYP27C1, CYP4A11, CYP4A22, CYP4F12, CYP4F3, CYSTM1, D2HGDH, DAB2, DAB2IP, DACH1, DACT2, DAO, DAPK1, DAZAP1, DBH, DCLK2, DCPS, DCUN1D4, DCXR, DDC, DDR1, DDR2, DDX10, DDX56, DEAF1, DEFA6, DEFB1, DENND1A, DENND1C, DENND2A, DEPDC7, DFFB, DGCR2, DGCR8, DGLUCY, DHDH, DHRS4, DHRSX, DHX35, DIAPH1, DIO1, DIP2C, DIRAS2, DISP1, DIXDC1, DLG5, DLGAP1, DLK1, DNAH14, DNAH9, DNAJC1, DNAJC16, DNAJC18, DNAJC5, DNAJC5B, DNMT3A, DNMT3B, DOCK8, DOK6, DOK7, DPEP1, DPF3, DPP10, DPT, DPYS, DPYSL2, DRC11, DRC4, DSCAML1, DTNBP1, DTX4, DUS1L, DUS2, DUSP23, DUSP26, DUSP6, DUSP8, DUSP9, E2F3, ECHS1, EDAR, EDEM1, EEFSEC, EFNA5, EFR3A, EGFL7, EGFR, EGLN3, EHD1, EHF, EHMT1, EHMT2, EIF1, EIPR1, ELAPOR1, ELMO1, ELP3, EMILIN3, EML1, EML2, ENDOV, ENPEP, ENPP1, ENPP3, ENPP6, ENTPD2, ENTPD5, ENTPD8, EPB41L3, EPB41L4A, EPB41L4B, EPHB1, EPN3, EPS8L2, ERBB4, ERCC4, ERGIC1, ERMARD, ERRFI1, ESPN, ESR1, ESRP1, ESRRB, ESRRG, ETAA1, ETNPPL, EVA1A, EVC, EVPL, EVPLL, EXTL3, EYA2, EYS, FAABTP, FADD, FAM107A, FAM107B, FAM110B, FAM124A, FAM131C, FAM135B, FAM167A, FAM171A1, FAM177B, FAM20C, FAM234B, FAM241B, FAM53B, FANCC, FARP1, FAT1, FBLN5, FBP1, FBP2, FBXO9, FBXW4, FBXW7, FCAMR, FERMT1, FGD5, FGF1, FGF9, FGFR4, FGGY, FHDC1, FHIT, FLNA, FLNB, FLOT2, FMO1, FMO2, FMO4, FMO5, FOLR1, FOXO1, FOXP4, FREM2, FRMD1, FRMD4B, FTCD, FTH1, FTO, FUT3, FUT6, FYB2, FYN, FZD1, G3BP2, G6PC1, GAB2, GABRG3, GAD1, GADD45A, GAK, GALK2, GALM, GALNT18, GALNT2, GAMT, GARRE1, GATA2, GATA3, GATM, GCAT, GCFC2, GCGR, GCH1, GCLC, GDNF, GDPD3, GGACT, GGT1, GHRHR, GJB2, GLDC, GLI2, GLI3, GLIS1, GLIS3, GLRX, GLYAT, GLYATL1, GLYATL2, GMDS, GMFB, GNA13, GNA14, GNAS, GNG12, GNG7, GOLGA6L6, GOLGA8J, GOLM1, GOT1, GP5, GPER1, GPR137B, GPR153, GPR157, GPR3, GPR35, GPRC5B, GPRIN2, GPRIN3, GRAMD1B, GRB14, GRB2, GREB1, GRHL2, GRHPR, GRID1, GRK6, GSDMD, GSE1, GSG1, GSS, GSTP1, GTF2F1, GTF2IRD1, GTF3A, GTF3C1, GUCY1B1, H1-10, H2AC8, HAAO, HAO2, HAUS7, HDAC4, HDAC7, HECW1, HELT, HEMK2, HES1, HES2, HGD, HHIP, HIF3A, HIVEP3, HK1, HLA-B, HMCN1, HMCN2, HMGN4, HMOX1, HNF1A, HNF1B, HNF4A, HOOK2, HOXA3, HOXB9, HOXD3, HOXD4, HOXD8, HOXD9, HPCAL1, HPD, HRC, HRG, HS1BP3, HS3ST3B1, HS6ST1, HSPA12A, HSPG2, HUNK, ICA1, ID2, IDNK, IER5L, IFFO2, IFT88, IGF2BP1, IGF2R, IGFBP3, IGFBP4, IGFBP7, IHH, IL10RA, IL17RE, IL22RA1, IL23R, IL4R, IL6R, IL6ST, INHBE, INO80D, INPP5A, INSR, INTS13, IPO5, IQCE, IQSEC2, IQSEC3, IRF2BP2, IRF8, IRX5, ISM1, ISYNA1, ITGA3, ITGB6, ITIH5, ITPK1, ITPKB, IVD, IWS1, JADE2, JAG1, JCAD, JHY, JUND, KCNAB2, KCNC3, KCNC4, KCNF1, KCNG2, KCNH6, KCNIP3, KCNJ1, KCNJ10, KCNJ15, KCNJ6, KCNK1, KCNK10, KCNK17, KCNK18, KCNK5, KCNN3, KCNQ1, KCNS3, KCNV1, KCTD1, KCTD12, KCTD15, KDM4B, KDM8, KHDRBS2, KIAA0232, KIAA1549, KIAA1671, KIAA1755, KIRREL1, KLF13, KLF15, KLF6, KLHL25, KLHL26, KLHL29, KLHL36, KLHL4, KNG1, KPNA7, KRT7, KRT8, KYAT1, L3MBTL4, LAMC3, LANCL2, LAPTM4A, LAPTM4B, LARGE1, LARP1, LARP4B, LASP1, LAT, LATS2, LBP, LBX2, LDLR, LEAP2, LEMD2, LEP, LETM1, LGALS2, LIFR, LIMCH1, LIN52, LINGO2, LIPG, LITAF, LLGL2, LMNA, LMO7, LMTK1, LMTK2, LMTK3, LMX1B, LNX1, LOC102723475, LOXL1, LPP, LRBA, LRIG1, LRP2, LRP5, LRPPRC, LRRC14, LRRC28, LRRC37A3, LRRC7, LRRC75B, LRRN4, LSM3, LTB4R2, LTBP2, LY6E, LYL1, LYPD8, MAB21L4, MACC1, MACROD1, MAEA, MAF, MAL, MAL2, MAML1, MAML2, MAN1C1, MANEA, MAP3K13, MAP3K14, MAP3K7, MAP3K9, MAPK12, MAPK13, MAPK4, MAPT, MARVELD3, MAST3, MB21D2, MBD5, MBOAT1, MCF2L, MCTP2, MDK, ME3, MECOM, MED15, MEIOB, METRNL, METTL27, MFSD2A, MGAM, MGRN1, MICAL3, MIOX, MISP, MKI67, MLXIPL, MME, MOB3B, MOGAT1, MOGAT3, MORN1, MOV10L1, MPPE1, MPPED2, MPST, MRAS, MRGPRF, MRLN, MROH2B, MRPL15, MRPS5, MRPS6, MSH3, MSI1, MSI2, MSRA, MSRB1, MT1F, MT1H, MTCL2, MTFMT, MTHFD1L, MTHFR, MTNR1A, MTURN, MVD, MYBBP1A, MYCN, MYH9, MYLK4, MYO15B, MYO5B, MYO7A, MYO7B, MYOF, MYOM2, MYOM3, MZT1, NAA11, NAALADL2, NAT8, NAT9, NAV1, NAV2, NCALD, NCEH1, NCOR1, NCOR2, NDRG2, NDST1, NDUFAF6, NECAB2, NECTIN1, NEDD1, NEDD4L, NEK2, NEK6, NENF, NEO1, NEU4, NEURL1B, NEURL4, NFASC, NFATC4, NFE2L2, NFIB, NFKBIA, NHERF1, NHERF4, NHSL3, NIBAN2, NINL, NIT2, NKAIN3, NKX2-2, NLGN1, NLRP6, NOC2L, NOG, NOSTRIN, NOTUM, NPAS2, NPIPB15, NPIPB5, NPR3, NQO1, NQO2, NR0B2, NR1H2, NR1I3, NR2F1, NR4A1, NR4A2, NRDE2, NRG2, NRSN1, NRXN2, NSMF, NSUN7, NT5E, NTMT1, NTRK2, NUCB1, NUDT13, NUDT2, NUDT4, NUFIP1, NUGGC, NXNL2, OARD1, OCA2, ODAD3, ODF1, OGDH, OPCML, OR4N4, OR9Q1, OSBPL3, OSBPL5, OSM, OTOGL, OTUD3, OVGP1, OXR1, P3H2, PACC1, PACSIN2, PAH, PAK1, PAK6, PALM, PALM3, PANK4, PANX2, PAPPA, PARM1, PARP10, PARP4, PARVB, PATJ, PC, PCK1, PCK2, PCNX1, PCSK1, PCYT1A, PCYT2, PDE10A, PDE11A, PDE3A, PDE4D, PDGFA, PDIA5, PDIA6, PDLIM2, PDPR, PDZD2, PDZK1, PDZK1IP1, PDZRN3, PEBP4, PELI2, PEMT, PEPD, PER2, PEX11A, PEX26, PFKFB2, PFKFB3, PFKP, PGAP3, PGAP4, PGAP6, PHACTR1, PHGDH, PHLDA1, PHOX2A, PHYHIP, PIBF1, PIGL, PIK3AP1, PIK3C2B, PIK3CB, PIP4K2A, PIP5K1B, PIPOX, PITPNC1, PITPNM2, PKD2, PKHD1, PKLR, PLA2G12B, PLA2G4F, PLA2G6, PLAGL1, PLCB2, PLCH2, PLCL1, PLD1, PLEC, PLEKHA6, PLEKHF2, PLEKHG5, PLEKHG7, PLEKHM3, PLG, PLLP, PLPP3, PLPP4, PLS3, PLSCR2, PLSCR4, PLXNA2, PMEPA1, PMM2, PMVK, PNPLA1, PNPLA3, POLD3, POLN, POLR1A, POLR2E, POLR3H, POM121L12, POP1, POR, POT1, PPARA, PPARD, PPARGC1B, PPFIBP2, PPIB, PPIL2, PPP1R14C, PPP1R16B, PPP1R26, PPP1R37, PPP1R3G, PPP3CA, PRAG1, PRAP1, PRDM14, PRDM16, PRELID2, PRKAG2, PRKCA, PRKCE, PRKCZ, PRKN, PRLR, PRMT8, PRNP, PROB1, PRODH2, PROM2, PROX1, PROZ, PRPF18, PRPSAP2, PRR5, PRR5-ARHGAP8, PRSS23, PRUNE2, PSMD11, PSPH, PTGER3, PTGR1, PTH2R, PTK2B, PTPN9, PTPRD, PTPRG, PTPRM, PTPRN2, PTTG1, PTTG1IP, PWWP2B, PXYLP1, PYGB, PYGL, QPRT, QRFPR, R3HDM2, RAB11B, RAB11FIP3, RAB11FIP4, RAB20, RAB31, RAB35, RAB3IL1, RABIF, RAD51B, RAI1, RAI14, RALB, RANBP3L, RANGAP1, RAP1B, RAP1GAP, RAP2A, RAPGEF1, RAPSN, RARB, RASGEF1C, RASGRP1, RASIP1, RBM20, RBM33, RBMS3, RBP4, RBPMS2, RCL1, REN, RETREG1, REXO1, RFPL3, RFX2, RGL1, RGL4, RGN, RGS12, RHEX, RHOBTB1, RHOBTB3, RHPN2, RIN3, RIOK3, RIPK2, RIPK4, RNF121, RNF150, RNF152, RNF186, RNF19A, RNF216, RNF32, RNF43, RNF7, RORA, RP1, RPL3L, RPS29, RPS6KA1, RPTOR, RPUSD4, RRAGC, RRAGD, RREB1, RSAD1, RTKN, RTKN2, RYK, S100A2, S100A4, S100A5, SACK1B, SACK1D, SACK1G, SAFB2, SALL1, SAMD4A, SARDH, SAXO4, SAXO6, SCAMP2, SCARB1, SCD, SCD5, SCFD2, SCIMP, SCIN, SCN8A, SCNN1D, SCRN2, SDC1, SDC2, SEC16A, SEC16B, SEC61B, SECTM1, SEL1L3, SELENON, SELENOO, SEMA3D, SEMA4C, SEMA4D, SEMA4G, SEMA5A, SEMA6D, SEPTIN10, SEPTIN11, SEPTIN9, SERBP1, SERPINA1, SERPINA5, SERPINE2, SERPINF2, SESN2, SETD3, SETD7, SEZ6, SFMBT2, SFRP1, SFXN5, SGCD, SGK1, SGPP2, SGSM1, SH2D6, SH3BGRL2, SH3BP2, SH3BP4, SH3BP5, SH3GL1, SH3PXD2A, SH3PXD2B, SH3RF3, SHANK2, SHANK3, SHISA6, SHMT1, SHMT2, SHROOM3, SI, SIAH3, SIGIRR, SIM2, SIPA1L3, SIRPA, SIX4, SKI, SLC10A2, SLC12A3, SLC12A6, SLC12A7, SLC12A9, SLC13A1, SLC13A2, SLC13A3, SLC16A11, SLC16A4, SLC16A5, SLC16A7, SLC16A9, SLC17A3, SLC17A9, SLC1A1, SLC22A10, SLC22A11, SLC22A12, SLC22A2, SLC22A4, SLC22A6, SLC22A8, SLC23A1, SLC24A3, SLC24A5, SLC25A10, SLC25A21, SLC25A33, SLC25A4, SLC25A42, SLC25A47, SLC25A48, SLC25A52, SLC26A9, SLC27A2, SLC28A1, SLC29A1, SLC29A2, SLC2A1, SLC2A2, SLC2A9, SLC33A2, SLC34A1, SLC35D4, SLC35F4, SLC38A1, SLC39A11, SLC39A14, SLC39A4, SLC39A5, SLC41A1, SLC43A1, SLC44A4, SLC45A1, SLC45A4, SLC47A1, SLC47A2, SLC4A4, SLC4A7, SLC5A1, SLC5A11, SLC5A12, SLC60A1, SLC66A2, SLC6A12, SLC6A13, SLC6A18, SLC6A19, SLC6A6, SLC7A9, SLC9A8, SLCO2B1, SLCO4C1, SLITRK1, SMAD5, SMARCD3, SMIM2, SMIM20, SMUG1, SNAP29, SNCA, SNCAIP, SND1, SNORC, SNRPD3, SNX10, SNX29, SNX30, SNX5, SOAT2, SOBP, SORBS1, SORCS2, SORL1, SOWAHC, SPAG5, SPAG9, SPATA13, SPATA16, SPATA18, SPATA31E1, SPATA33, SPATC1, SPATS1, SPC24, SPCS3, SPG7, SPIDR, SPMIP2, SPMIP3, SPN, SPNS3, SPON1, SPRY1, SPRY2, SPTBN1, SQLE, SREBF1, SRP54, SRRM1, SRSF4, SS18L1, SSBP4, SSTR1, ST14, ST20-MTHFS, ST3GAL1, ST3GAL4, ST3GAL5, ST3GAL6, ST6GAL1, ST7, STARD3NL, STAT5A, STAT5B, STC2, STEAP1, STIMATE, STK32B, STK38, STK39, STMN4, STON2, STOX2, STRIP1, STUM, STX1B, STXBP6, SUB1, SUCLG1, SUGCT, SUN2, SUPT6H, SUSD2, SUSD3, SVIL, SWAP70, SYF2, SYNE1, SYNJ2, SYNPO, SYPL1, SYT11, SYT13, SYT7, SYTL3, TACC1, TACC2, TACSTD2, TAF2, TAF4, TBC1D1, TBC1D14, TBC1D16, TBC1D19, TBC1D22A, TBC1D24, TBC1D9, TCF12, TCF7L1, TCF7L2, TCIM, TCL1B, TCOF1, TCP11L1, TDRD15, TEAD2, TECR, TEKTIP1, TENM4, TENT5B, TEX2, TEX44, TFAP2A, TFAP2B, TFCP2L1, TFEB, TFEC, TGFBI, TGFBR3, THBS3, THNSL2, TIAM1, TIGD2, TIMP3, TJP2, TLE3, TLE5, TLL1, TM6SF2, TMEM106A, TMEM120A, TMEM120B, TMEM131L, TMEM132E, TMEM161A, TMEM17, TMEM174, TMEM200A, TMEM213, TMEM217, TMEM25, TMEM252, TMEM37, TMEM50B, TMEM61, TMEM63A, TMEM63C, TMEM72, TMEM82, TMEM98, TMPRSS4, TMT1B, TNFAIP2, TNFRSF10A, TNFSF10, TNS3, TNS4, TOMM20, TOX, TPCN1, TPCN2, TPD52, TPM1, TPPP2, TPRG1, TPRKB, TRAP1, TRAPPC11, TRAPPC12, TRAPPC9, TREH, TRERF1, TRIL, TRIM10, TRIM15, TRIM2, TRIM29, TRIM35, TRIM38, TRIM6-TRIM34, TRIM71, TRIML1, TRNP1, TRPA1, TRPC6, TRPC7, TRPM3, TRPV4, TSC22D4, TSHZ1, TSKU, TSPAN10, TSPAN14, TSPAN15, TSPAN18, TSPAN9, TTBK1, TTC32, TTC39B, TTC7A, TTI1, TTLL5, TTYH3, TUB, TUBA4B, TUBB2B, TUBGCP3, TXNDC8, TXNIP, TXNL4B, TYMS, UBAP1L, UBE2E2, UBE2J1, UCK2, UCN3, UGT1A3, UGT1A6, UGT1A8, UGT1A9, UGT2A3, UMOD, UPB1, UPK1B, UQCRHL, USH1C, USP25, USP39, UST, UTP4, UTRN, UVSSA, UXS1, VAC14, VAMP5, VANGL1, VAV2, VDAC1, VIPR2, VOPP1, VPS13D, VPS37B, VPS37D, VSNL1, VSTM5, WAPL, WARS1, WASF2, WBP1L, WDFY2, WDFY3, WDR1, WDR18, WDR31, WDR5, WDR59, WDR72, WDR81, WFDC1, WIPF3, WNK4, WNT5B, WT1, WWC2, WWOX, WWP2, WWTR1, XIAP, XPNPEP2, YES1, YIF1B, YJU2, YWHAH, ZBTB10, ZBTB18, ZBTB4, ZBTB46, ZBTB5, ZC3H12D, ZC3H3, ZC3H7B, ZCCHC14, ZDHHC14, ZEB2, ZFAT, ZFP36L2, ZFPM1, ZHX2, ZKSCAN1, ZMAT4, ZMIZ1, ZMYND8, ZNF157, ZNF184, ZNF207, ZNF318, ZNF354A, ZNF366, ZNF423, ZNF486, ZNF496, ZNF521, ZNF532, ZNF536, ZNF618, ZNF689, ZNF750, ZNF816-ZNF321P, ZNF93, ZNRF3, ZSWIM4, ZYG11A
